Paper: PMC12239328
Source: Rummagene, which extracts columns of genes from supplementary tables. Genes are given as human symbols even where the study used another organism, and not in the table's order.

Column: 40001_2025_Article_2877.nxml-Table_2-Correlated_Gene
Genes (18): ARHGEF39 AURKB CDCA3 CDCA5 E2F1 LIG1 MCM5 MCM7 POC1A POLA2 POLD1 PSRC1 PTTG1 RNASEH2A TEDC2 TONSL TRAIP TROAP

Column: 40001_2025_2877_MOESM1_ESM.docx-0-FANCG
Genes (5): FANCG GAPDH MCM5 MCM7 POLD1

Column: 40001_2025_2877_MOESM1_ESM.docx-1-FANCG
Genes (7): FANCG GAPDH LIG1 MCM5 MCM7 POLA2 POLD1
